Gene lists read by software from the paper's tables and supplementary files (Rummagene). Names were converted to human gene symbols, whatever the organism studied; row order is not kept.

Genes (21): NAGPA, C10orf71, BRD7, MAGI1, CACNA1E, TXLNG, FGFRL1, CCAR1, CCDC30, ACIN1, MKI67, RBM5, TENT4A, SLTM, HMGXB4, WDR64, FIP1L1, IK, ATP6V1C2, GPRASP1, LUC7L2
Column: v1.xml-Table_1-Gene

Paper: PMC4550590
